Paper: PMC11141919
Gene lists read by software from the paper's tables and supplementary files (Rummagene). Names were converted to human gene symbols, whatever the organism studied; row order is not kept.

Column: jciinsight-9-168792-s161.xlsx-S3-Supplementary_Table_3_Lists_of_genes_for_GSEA_plots
Genes (194): ABI3BP, ACTA2, ADAM12, ANPEP, APLP1, AREG, BASP1, BDNF, BGN, BMP1, CADM1, CALD1, CALU, CAP2, CAPG, CD44, CD59, CDH11, CDH2, CDH6, COL11A1, COL12A1, COL16A1, COL1A1, COL1A2, COL3A1, COL4A1, COL4A2, COL5A1, COL5A2, COL5A3, COL6A2, COL6A3, COL7A1, COL8A2, COMP, COPA, CRLF1, CTHRC1, CXCL1, CXCL12, CXCL6, DAB2, DCN, DKK1, DPYSL3, DST, ECM1, ECM2, EDIL3, EFEMP2, ELN, EMP3, ENO2, FAP, FAS, FBLN1, FBLN2, FBLN5, FBN1, FBN2, FERMT2, FGF2, FLNA, FMOD, FN1, FOXC2, FSTL1, FSTL3, FUCA1, FZD8, GADD45A, GADD45B, GAS1, GEM, GJA1, GLIPR1, GPC1, GPX7, GREM1, HTRA1, ID2, IGFBP2, IGFBP3, IGFBP4, IL15, IL32, IL6, INHBA, ITGA2, ITGA5, ITGAV, ITGB1, ITGB3, ITGB5, JUN, LAMA1, LAMA2, LAMA3, LAMC1, LAMC2, LGALS1, LOX, LOXL1, LOXL2, LRP1, LRRC15, LUM, MAGEE1, MATN2, MATN3, MCM7, MEST, MFAP5, MGP, MMP1, MMP14, MMP2, MMP3, MSX1, MXRA5, MYL9, MYLK, NID2, NNMT, NOTCH2, NT5E, NTM, OXTR, PCOLCE, PCOLCE2, PDGFRB, PDLIM4, PFN2, PLAUR, PLOD1, PLOD2, PLOD3, PMEPA1, PMP22, POSTN, PPIB, PRRX1, PTHLH, PTX3, PVR, QSOX1, RGS4, RHOB, SAT1, SCG2, SDC1, SDC4, SERPINE1, SERPINE2, SERPINH1, SFRP1, SFRP4, SGCB, SGCD, SGCG, SLC6A8, SLIT2, SLIT3, SNAI2, SNTB1, SPARC, SPOCK1, SPP1, TAGLN, TFPI2, TGFB1, TGFBI, TGFBR3, TGM2, THBS1, THBS2, THY1, TIMP1, TIMP3, TNC, TNFAIP3, TNFRSF11B, TNFRSF12A, TPM1, TPM2, TPM4, VCAM1, VCAN, VEGFA, VEGFC, VIM, WIPF1, WNT5A

Column: jciinsight-9-168792-s161.xlsx-S3-Unnamed_5
Genes (54): ACVR1, APC, ARID4B, BCAR3, BMP2, BMPR1A, BMPR2, CDH1, CDK9, CDKN1C, CTNNB1, ENG, FKBP1A, FNTA, FURIN, HDAC1, HIPK2, ID1, ID2, ID3, IFNGR2, JUNB, KLF10, LEFTY2, LTBP2, MAP3K7, NCOR2, NOG, PMEPA1, PPM1A, PPP1CA, PPP1R15A, RAB31, RHOA, SERPINE1, SKI, SKIL, SLC20A1, SMAD1, SMAD3, SMAD6, SMAD7, SMURF1, SMURF2, SPTBN1, TGFB1, TGFBR1, TGIF1, THBS1, TJP1, TRIM33, UBE2D3, WWTR1, XIAP

Column: jciinsight-9-168792-s161.xlsx-S3-Unnamed_10
Genes (175): ADAM15, ADAMTS14, ADAMTS2, ADAMTS3, ADIPOQ, AMELX, ARG1, ARRB2, BMP4, C1QA, C1QB, C1QC, C1QL1, C1QL2, C1QL3, C1QL4, C1QTNF1, C1QTNF2, C1QTNF3, C1QTNF6, C1QTNF7, C1QTNF8, C1QTNF9, C1QTNF9B, CBX8, CCBE1, CDH1, CDK9, CIITA, COL10A1, COL11A1, COL11A2, COL12A1, COL13A1, COL14A1, COL15A1, COL16A1, COL17A1, COL18A1, COL19A1, COL1A1, COL1A2, COL20A1, COL21A1, COL22A1, COL23A1, COL24A1, COL25A1, COL27A1, COL28A1, COL2A1, COL3A1, COL4A1, COL4A2, COL4A3, COL4A4, COL4A5, COL4A6, COL5A1, COL5A2, COL5A3, COL6A1, COL6A2, COL6A3, COL6A6, COL7A1, COL8A1, COL8A2, COL9A1, COL9A2, COL9A3, COLEC10, COLEC11, COLEC12, COLQ, CREB3L1, CST3, CTHRC1, CTSB, CTSD, CTSK, CTSS, CYP7A1, DCN, EDA, EMID1, EMILIN1, EMILIN2, ENG, ERRFI1, F2, F2R, FAP, FCN1, FCN2, FCN3, FKBP1A, FNTA, FURIN, GLDN, GOT1, HDAC1, HDAC2, HIF1A, ID1, IHH, IL6, ITGA2, ITGB1, KLK6, LARP6, LOX, LUM, MARCO, MBL2, MFAP4, MMP1, MMP10, MMP11, MMP12, MMP13, MMP14, MMP15, MMP16, MMP17, MMP19, MMP2, MMP20, MMP21, MMP23B, MMP24, MMP25, MMP26, MMP27, MMP28, MMP3, MMP7, MMP8, MMP9, MRC2, MSR1, MYB, NPPC, OTOL1, PDGFRB, PEPD, PLOD3, PPARD, PPARG, PPP1CA, PRTN3, RAP1A, RCN3, RUNX1, SCARA3, SERPINB7, SERPINF2, SERPINH1, SFTPA1, SFTPA2, SFTPD, SMAD3, SMPD3, SMURF1, TGFB1, TGFB3, TGIF1, TMPRSS6, TNXB, TRAM2, UCN, VIM, VPS33B, WDR33, WNT4

Column: jciinsight-9-168792-s162.xlsx-Fig_3D-Unnamed_0; jciinsight-9-168792-s162.xlsx-Fig_3E-Unnamed_0; jciinsight-9-168792-s162.xlsx-Fig_6A-Unnamed_0; jciinsight-9-168792-s162.xlsx-Fig_6B-Unnamed_0; jciinsight-9-168792-s162.xlsx-Supp_Fig_5C-Unnamed_0
Genes (11): COL11A1, COL12A1, COL1A1, COL1A2, COL3A1, COL5A1, COMP, GREM1, MMP2, POSTN, THBS2

Column: jciinsight-9-168792-s162.xlsx-Fig_3H-Unnamed_0
Genes (6): COL11A1, COL12A1, COL1A1, COL1A2, COMP, MMP2

Column: jciinsight-9-168792-s162.xlsx-Fig_3I-Unnamed_0; jciinsight-9-168792-s162.xlsx-Fig_6J-Unnamed_0; jciinsight-9-168792-s162.xlsx-Supp_Fig_6F-Unnamed_0
Genes (6): COL1A1, COL1A2, COL3A1, COL5A1, MMP2, THBS2
